Paper: PMC13334667
Source: Rummagene, which extracts columns of genes from supplementary tables. Genes are given as human symbols even where the study used another organism, and not in the table's order.

Column: ADVS-13-e21418-s001.pdf-0-Antibody; ADVS-9999-e21418-s001.pdf-0-Antibody
Genes (5): ANGPTL4, CD274, EZH2, NNMT, SLC2A1
